Paper: PMC9947275
Source: Rummagene, which extracts columns of genes from supplementary tables. Genes are given as human symbols even where the study used another organism, and not in the table's order.

Column: main.nxml--Gene
Caption: variant significantly associated between Age-AR and the interaction between genotype and female sex (P<9.8×10−9; **Table 2**)  Strongest associations for Age-ARDMRT1RP11-630C16.2–SLCO5A1UHRF1BP1FGGRP11-341G5.1SNRPC
Genes (5): DMRT1, SLCO5A1, FGG, SNRPC, BLTP3A

Column: mmc3.xlsx-Sheet1-Unnamed_3
Caption: in the GOCS cohort were significantly associated in GIANT-UKBB males and females considered together (**Data S2**)  Data S2. Variants with small P-values identified both in the GOCS cohort and the GIANT-UKBB GWAS for BMI, related to Table 1
Genes (7): ALKBH3, ANKS1B, VIL1, PACS1, STK36, ZNF839, ETS2
